Gene lists read by software from the paper's tables and supplementary files (Rummagene). Names were converted to human gene symbols, whatever the organism studied; row order is not kept.

Genes (750): EIF3A, MAN1B1, SRSF6, ERP44, VCL, BROX, DCD, UBXN4, MAN1A1, TXN, PSMF1, NPEPPS, UBA1, FAT1, CAPZB, GAL3ST1, EFNA1, NOLC1, PRSS22, RPS20, PA2G4, GRPEL1, EIF3E, XYLT2, MYL6, VASP, PGM2, HMGA2, KIF5B, PPP5C, SEMA4D, EIF3B, H2BC14, PSMD7, EZR, COPB2, PCBP2, RCC2, DSC3, H4C1, RPL27, DSG2, MGAT1, SUPT16H, MCM6, AKR1B1, USP5, LFNG, TWSG1, GMFB, SRSF3, CALR, PGAM1, USP14, MRC2, HINT1, PSMC2, FARSA, LGALS3BP, PTPA, PBDC1, RHOC, VCAN, UBA2, ADAM9, TALDO1, GSPT1, CXCL8, DDX21, RANBP1, RAN, SDC4, VTA1, COPS5, UBE2L3, PEA15, EIF4B, FKBP1A, EEF1A2, CANT1, YBX1, PFDN4, GDI1, PSME2, TXNDC5, HNRNPH3, GRB2, PSMC4, PSMD5, PPIC, NID1, MKI67, SNRPA, HNRNPUL2, STRAP, TFPI2, BMP1, PPIL1, CLIC4, PPA1, DYNC1I2, TARS1, SNRNP70, RACK1, PPP1CA, TRAP1, ANTXR1, CTSZ, TPM4, YWHAQ, B3GNT2, EXT1, RPL5, AKR1A1, UBA3, PAICS, LIF, CBR1, CFL1, COPB1, S100A10, HNRNPA3, HSPD1, CNDP2, YWHAB, COPS8, PRCP, RTN4R, SEPTIN9, CAPNS1, ACAT2, METRNL, DBN1, SHPK, CCT3, PHPT1, ADGRG6, RAP1B, CCDC124, LMAN2, HSPE1, IPO9, TCOF1, HNRNPF, HAVCR1, BOLA2, EIF4G1, APOC3, DCBLD2, RAB6A, RNH1, UBE2N, NPC2, RPS11, NUCB2, PAFAH1B3, HYOU1, ERP29, TRA2B, RBBP4, TCN2, ACLY, IST1, GM2A, EIF2S1, B2M, NAP1L1, YWHAH, AREG, DDX39B, CORO1C, GALNT14, TFPI, TMEM132A, HNRNPA2B1, TWF1, MDK, LTBP4, GNB1, RAB5C, KPNB1, XRCC5, CCT7, DSTN, THOP1, CD109, ABRACL, CACHD1, ADAM22, NQO1, SERBP1, VEGFA, EIF4A1, SMS, PRDX5, PSG9, HNRNPU, EEF1G, SSRP1, VCP, MGAT4B, REXO2, PUF60, UGGT1, FKBP3, SEPTIN10, CPA4, APEH, HNRNPUL1, LOXL2, GNPTG, PYGB, DUSP3, PRDX6, MGAT2, HSP90B1, CLSTN3, RPS5, IQGAP1, GLOD4, GRN, HDGF, DLK2, PIK3IP1, TPT1, POMGNT1, TBCB, NCKAP1, IL18, SND1, SEPTIN7, G6PD, SNRPD3, B4GALNT1, CFL2, CORO1B, MDH2, DUT, IGFBP7, SEMA3C, ATIC, LAMC1, HIBCH, TIMP2, GPS1, PDLIM5, HSPA4, HMGB2, CDC42, SF3B3, ATP6V1A, PRDX1, LTBP3, OAF, ASAH1, HARS1, HMGA1, NUDC, PGM1, ATP5F1A, RCN1, BTD, MBTPS1, DCTN2, PACSIN2, SF1, OSMR, C1QTNF3, QSOX2, PCOLCE2, PTGES3, TXNRD1, CRK, H1-5, KHSRP, PRKCSH, HSPA8, SDF4, EIF3I, NME1, PLA2G15, SUB1, PSG4, L1CAM, PSME3, H1-2, RPS28, CANX, FXYD2, FKBP10, RBM3, PTPRK, TNFRSF12A, TPR, RPS16, SPTBN1, CTSC, CASP3, HNRNPM, COLGALT1, CDC37, TRIM28, TMPO, IFI30, MEGF8, MDH1, MINPP1, GART, IGF2R, AKAP12, ANP32B, PTPRS, SORT1, MANEA, CAP1, FASN, CNBP, TUBA1A, LRRN4, UBE2V1, PADI2, GOLM1, ARPC4, TRA2A, CAPZA1, NEO1, ACTR3, DYNC1H1, STIP1, PARK7, OS9, PSMD1, ARCN1, RAB2A, RANGAP1, TNC, PAFAH1B1, GNAI2, CTPS1, RPS19, PDIA6, MACF1, EXT2, DPYSL2, ECE1, COPG1, G3BP1, CLU, ACAA2, DDR1, RPA1, LASP1, CD44, TLN1, SMARCC2, NASP, TGM2, CD9, DSC2, DHX9, C1RL, COPS2, KARS1, CUL2, KTN1, SLC38A10, KIRREL1, C1GALT1C1, LMNB1, PEPD, PAFAH1B2, APLP2, DCTPP1, RO60, AHNAK, ACO1, MAMDC2, SEC24C, RBM8A, TPD52, ADSL, RPS7, RPS12, P3H1, CACYBP, NPNT, PCSK1N, RGMB, GALNT10, TKT, AARS1, PSMC5, NDST1, ASNS, PRMT1, CHID1, EEF1B2, CBX3, PPP2R1A, PLOD1, USP7, ACO2, PVR, MANEAL, PDIA3, MYH9, MAN2A1, GLO1, QPCT, ATP6AP1, YWHAG, VARS1, APEX1, FAM3C, ISYNA1, CAND1, TXNDC17, LUC7L2, HNRNPAB, LMNB2, PIN1, NRG1, CCT4, MTHFD1, CD81, RPS21, HSPH1, GANAB, TUBB3, CCT2, CD59, H1-4, PTMS, DLG1, PPP2CA, SARNP, CCT5, FKBP4, VPS35, GALNT1, GALNT2, DYNLRB1, HSPA9, SUMO1, RNASE4, SEMA3A, NUCLEOLIN, H2BC26, EFNB1, PDCD6IP, NUTF2, KPNA2, ILF3, TINAGL1, ECH1, YWHAE, PPT1, EFTUD2, ERAP1, CHST3, FABP5, CSRP1, SHMT2, RUVBL2, FBLN1, HNRNPH1, ERH, ICAM1, RAB1A, MICA, FGFR1, JPT1, HMGN1, NAP1L4, SLC39A10, CSE1L, RPL23, LGALS3, PDIA4, RELN, GSTO1, SERPINB6, SEPTIN11, ATP6V1B2, TNFAIP6, CNPY2, CDCP1, RPS18, RNPEP, NSFL1C, IMPA1, AK2, CNN3, PEBP1, PPME1, HSPG2, CAPN2, DNAJC9, CRYZ, MTPN, SAE1, PABPC1, SNRPE, NR2C2AP, MYDGF, VAT1, HSPA13, PITPNB, POFUT1, UGP2, NIBAN2, OTUB1, SIL1, TNPO1, PROCR, SHISA5, STMN1, UXS1, SNRPD2, IGFBP6, FUS, XPNPEP1, NEDD8, COPZ1, UFC1, ATF6B, GDF15, GPC1, APLP1, ABHD14B, TSN, LRRC59, FDPS, HNRNPL, EXTL2, TUBA4A, NBL1, CRIM1, CDH2, ITGA3, SNX9, MIF, SH3BGRL3, CYFIP1, CADM4, SUMO2, A4GALT, ETF1, PSME1, SEMA4B, PPP1CB, ANP32A, PRDX3, GLG1, ILF2, CYRIB, YWHAZ, RPL23A, MAGOHB, SERPINH1, MSN, PCBP1, AXL, GNS, ACTB, PSMC6, PGD, RUVBL1, EEF2, CPNE8, DPP3, YBX3, PFDN2, LMAN1, SFPQ, MCAM, HSPA5, BSG, NPTX1, FUBP1, COPS4, RSU1, RPL12, PSMD2, AHCY, CHMP1A, LAMC2, RARS1, ROBO1, FAM3A, LAP3, LSR, MYH10, FLNA, CAPZA2, LAMB2, ELOC, SRPX, ESD, COL18A1, AP2B1, ARHGDIA, OLA1, HNRNPD, SF3B2, DDB1, CCT6A, EFEMP1, PITPNA, CCT8, GDI2, MAT2A, PAM, PPIB, RPS3, TCP1, NUCB1, CHORDC1, CNN2, BASP1, CZIB, JAG1, ADAM15, PLAUR, SRSF1, STAM, DAG1, ELAVL1, ALYREF, PPIA, ACTR2, B4GALT1, XRCC6, RPL4, FSCN1, CAST, PFKP, MTAP, MRTO4, LGMN, PKM, ADAM17, H2AX, SPTAN1, COL6A1, ADSS2, CTSA, SFN, GAS6, C1QBP, TMA7, PSMC1, NONO, ASPH, PSMC3, EEF1D, RPL3, ANXA7, S100A11, EFNA5, COTL1, SF3A1, GALNT7, MANF, IGFBP4, RDX, CAPG, MATR3, RAB7A, PCNA, NME2, SKP1, DDX5, PLS3, PLEC, HK1, CHST14, GSS, U2AF2, CTTN, VDAC2, ECHS1, CPE, ALDH9A1, API5, PTPRU, RPL10A, TGFBI, PTPRF, PSAT1, MAP4, C1QL4, SEMA6C, TMSB4X, RPL9, HNRNPK, PTK7, DKK3, COL12A1, ESYT1, SUMF2, CPSF6, KIAA0319L, TWF2, GALNS, LTBP2, BCAM, PTBP1, SPRING1, RPL6, TUBB4B, RPRD1B, IGFBP2, ACTN1, SEZ6L2, UAP1, TPI1, NAPA, PDGFC, WSCD1, SRSF7, ACTR1A, CLTC, PRDX2, SECTM1, SRSF2, CTBS, PCMT1, NOTCH2, TUBA1C, RPS3A, DAZAP1, ALCAM, SPP1, MAPRE1, GGH, PTPRJ, MGAT5, DDX17, NECTIN2, PFDN5, RAB14, TAGLN2, CMPK1, XRN2, COL6A2, H1-0, SEC23A, TUBB8, EIF6
Column: mmc3.xlsx-Venn-C_vs_50

Genes (720): ECH1, YBX3, THOP1, EEF1G, MICB, SERPINB6, SCFD1, NUCB1, MEGF8, UBE2N, ACTN1, CTSA, VCP, GDI1, HSPA9, LGMN, TGM2, NANS, CHST14, PFDN2, APEH, EIF3A, UBXN4, ELOB, USP14, SDC4, EPHB2, CTTN, LOXL2, PSMD5, NDST1, PYGB, RAB5C, PSG9, CYRIB, RPS19, NUDC, DSG2, YWHAQ, SHPK, B4GALNT1, MAP4, LMNB2, ILF3, LMNB1, CD59, MAN1A1, TUBA1A, PDIA6, TWSG1, UGGT1, HAVCR1, LAMB2, SORD, TMPO, HYOU1, HSPE1, CCT6A, SEPTIN9, MDH2, RHOC, GDI2, PLOD1, NOLC1, PKM, SNRNP70, CLTC, ECE1, CORO1B, FSTL1, EIF3B, ACLY, TTN, PGAM1, FKBP3, PGM2, MYL6, FKBP1A, NASP, COPG1, TPI1, ROBO1, BTD, PAIP1, PSMB1, KIRREL1, EIF3H, MACF1, TPT1, SERPINH1, TFPI, DCBLD2, SUMO1, ACAA2, DDB1, TIMP2, GMFB, HSPA13, MDH1, KTN1, CFL1, CTBS, SEPTIN7, TUBB3, PCNA, PSMD2, NHERF1, RAP1B, TUBB4B, MTPN, SIL1, CA2, FKBP10, PITPNA, FXYD2, EIF3I, AREG, RNPEP, TWF2, GALNS, DSC2, EIF2S1, GSS, SRSF3, SEMA6C, HMGN1, SLC38A10, XYLT2, PSMC4, RELN, PPME1, ACTB, FDPS, PA2G4, S100A10, SRSF6, ELAVL1, ALCAM, B4GALT1, CLU, LAP3, CAPZA1, RPS3A, BMP1, RSU1, GRPEL1, FUBP1, HDGF, ALDH9A1, ADAM17, SHISA5, DUT, STAM, PCOLCE2, HNRNPL, CHID1, ICAM1, RPL12, CAPG, SEMA4D, SKP1, SSRP1, APEX1, DAZAP1, LGALS3BP, H1-2, UBE2D3, PCSK1N, HNRNPA2B1, EIF6, ELOC, CXCL8, TPD52, ATP6AP1, GDF15, TFPI2, PAK2, ERP44, VAT1, EIF3L, ABHD14B, GSTO1, HNRNPAB, PPIL1, GAS6, UBA3, ANXA7, PVR, NME2, PAICS, VCAN, PSMC5, SNRNP200, ARHGDIA, APLP1, XPNPEP1, PRDX5, HNRNPF, RBBP4, SDF4, IGFBP2, NID1, CANT1, B2M, MYH10, MIF, SHMT2, NEU1, NUTF2, TNC, PADI2, H2BC26, SF3B2, A4GALT, ADSS2, CHMP4B, NPTX1, FABP5, PRKCSH, GALNT1, ACTR2, KIF5B, ISYNA1, RPL30, COL6A1, GALNT7, FASN, GLO1, PGM1, HNRNPU, CALR, PFDN4, GLOD4, IGFBP4, SLC39A10, PSMC3, PFKP, CTSZ, CCT4, DSC3, SPTBN1, CDC42, NEO1, PPA1, MTHFD1, ADAM22, AP2B1, NUDT5, CD44, DYNLRB1, PSMF1, H2AX, VASP, RANBP1, PRPS1, HNRNPK, RDX, EIF4B, HNRNPH1, PPP1R7, RPS21, CBS, DAG1, PSG4, EFEMP1, TUBA4A, SEPTIN11, SUMO2, PTPRS, CTPS1, TNFAIP6, CLN5, IMPA1, PAFAH1B1, LAMC2, PUF60, UBA1, NAP1L1, GOLM1, PLAUR, DDX39B, CSRP1, RPS16, G6PD, MSN, IMPDH2, ACO1, PROCR, AKR1B1, ARCN1, RUVBL2, TNFRSF12A, TAGLN2, ATP6V1B2, MBTPS1, H1-0, H2BC14, ANP32B, MATR3, SEMA3A, CAPNS1, YBX1, CPE, EFNA5, COL6A2, CDH2, MINPP1, POMGNT1, QSOX2, ECHS1, PRSS22, FARSA, PAM, API5, FAT1, SF3B3, CTSC, HNRNPA3, NRG1, B3GNT2, DPP3, COTL1, MCAM, HMGA1, CCDC124, PRDX1, ATIC, ITGA3, OS9, PCMT1, COL18A1, PPP2R1A, PPIA, GAL3ST1, TLN1, RAB7A, PRDX6, CHMP1A, SPRING1, SNX12, CAPZA2, ICAM5, EIF3J, PSME3, GM2A, BOLA2, LASP1, SERBP1, HNRNPUL2, GLG1, PRCP, HSP90B1, TMEM132A, UFC1, VCL, HNRNPH3, TNPO1, C1GALT1C1, OLA1, TRA2B, DHX15, SRSF1, CPD, SRSF2, ASNS, LRP11, PDIA4, ATF6B, LUC7L2, PPIB, ANP32A, SUPT16H, PTBP1, IPO7, TGFBI, GART, AARS1, VEGFA, CLIC4, CSE1L, U2AF2, DKK3, RPL22, PSMD7, FBLN1, USP5, YWHAH, KHSRP, RCC2, PSMD14, RUVBL1, RBM8A, TPM4, SNRPD2, XRCC5, PHPT1, ATP6V1A, L1CAM, CAP1, CACYBP, ESYT1, NUCLEOLIN, H1-4, PARK7, NSFL1C, CCT3, SAE1, CMPK1, RANGAP1, NONO, EIF4A1, PPT1, MANEA, ANXA3, TUBA1C, EFNB1, LRRN4, LTBP3, NAA15, PTPRF, ALYREF, ADAM15, TARS1, RPL10A, NECTIN2, HINT1, SFPQ, STIP1, HMGB2, NBL1, EEF1B2, HNRNPD, NUCB2, LFNG, SPP1, TWF1, KPNA2, PTPRK, DSTN, PPP1CA, EXT1, SH3BGRL3, PSPH, STC1, GPC1, DDX17, PPIC, PCBP2, PSMD1, RPS12, CCT7, HIBCH, CBX3, CAND1, TXNDC5, GALNT4, UGP2, UBA2, PRDX3, MAT2A, ESD, KIAA0319L, RPS5, SRP14, RO60, PRMT1, YWHAG, ALDH16A1, PRDX2, G3BP1, DYNC1I2, AHCY, DPYSL2, CDC37, PFDN5, MAPRE1, PSME1, RNH1, C1QL4, MKI67, CORO1C, XRCC6, TKT, SEC23A, DDR1, MYH9, RACK1, TCP1, FLNA, BSG, CHST3, OTUB1, S100A11, BCAM, ERP29, LTBP2, ADGRG6, DHX9, RPS8, ETF1, ANTXR1, DUSP3, PEPD, LIF, TMSB4X, UAP1, DNAJA2, LTBP4, ADAM9, MGAT5, AHNAK, MAN2A1, RPS3, LSR, CNBP, LRRC59, PLEC, TXNRD1, FGFR1, CCT8, IFI30, PTK7, MAN1B1, CNN2, CADM4, GRN, LAMC1, ARPC4, YWHAB, QPCT, PSMA6, CAPZB, ACTR3, AXL, HNRNPUL1, FKBP4, NIBAN2, PIK3IP1, RPS28, ERAP1, HSPA8, CD9, ABRACL, EEF1A2, DLG1, ACAT2, CAST, PDLIM5, SMARCC2, PSMB5, TXNDC17, SUB1, HARS1, RAN, ERH, CDCP1, MTAP, PABPC1, MYG1, CHORDC1, CD109, IGFBP7, CD81, PSMA3, COPS2, NPEPPS, P3H1, RPS7, IQGAP1, IGF2R, DLK2, HSPH1, CNDP2, PDCD6IP, RPL23A, CNN3, RPL5, FSCN1, UBE2L3, PGD, COL12A1, MICA, DDX5, CRK, METRNL, OAF, BASP1, SEMA3C, RPA1, RNASE4, LMAN2, GALNT10, C1QBP, MYDGF, MDK, CPA4, EEF2, PLS1, TCOF1, CAPN2, XRN2, FAM3A, CCT2, MAMDC2, JPT1, HSPG2, NPNT, PPP5C, SORT1, C1QTNF3, RCN1, KARS1, H4C1, IGFBP6, YWHAZ, RTN4R, PLS3, GNB1, AKAP12, ALDH1A3, TINAGL1, COLGALT1, GRB2, CFL2, CLSTN3, GALNT2, PSAT1, JAG1, TBCB, IST1, PDGFC, EFTUD2, GGH, UBE2V1, HK1, SMS, NEDD8, TPP1, SFN, PEBP1, MGAT1, TALDO1, DCTN2, FJX1, HSPD1, ILF2, RARS1, GANAB, KPNB1, ACTR1A, YWHAE, EXT2, SND1, SPTAN1, STRAP, MGAT4B, GNPDA1, VPS35, TRIM28, PTPRJ, COPZ1, FAM3C, EEF1D, GFUS, EXTL2, PTPRU, SNRPD3, SRSF7, COPS8, RBM39, TXN, H1-5, MRC2, CANX, PIN1, NOTCH2, PAFAH1B3, PTMS, GNS, PTPA, EIF3M, EFNA1, CCT5, HSPA4, UXS1, DDAH2, AKR1A1, SEZ6L2, EZR, APLP2, SRPX, PCBP1, CUTA, SEMA4B, STMN1, RPS11, CRIM1, PITPNB, HSPA5, VPS26A, CNPY2, PSMC2, OSMR, NPC2, DYNC1H1, SECTM1, PREP, PPP1CB, PDIA3, PTGES3, MANEAL, EIF3E, NQO1, AK2, NRDC, GNPTG, GSPT1, RPRD1B, MGAT2, GALNT14
Column: mmc3.xlsx-Venn-C_vs_100

Genes (778): SEC23A, RPS13, HMGA1, STMN1, NRG1, CPA4, LAP3, IGFBP7, PYGB, SEMA4B, ACTR3, PTBP1, PIN4, CAPZA2, KPNB1, TNFRSF12A, G6PD, PVR, PSMA2, FKBP1A, TINAGL1, ADGRG6, LRRC59, CCT8, MCM6, SNRNP200, UBXN4, PROCR, LTBP4, PCSK1N, RAB5C, HSPD1, PSMC3, RCC2, PTPRF, BTD, HSPH1, SFN, PSG4, TPI1, RHOA, FSTL1, CPNE1, SF3B2, EEF2, ATP6V1B2, ECE1, RNPEP, H1-2, GALNT7, IGFBP6, XPNPEP1, UBA2, ESD, ROBO1, VCAN, ERP44, UBE2V1, ANXA7, TUBA1A, CCT2, SDC4, MAT2B, EIF3M, SND1, GDI1, RDX, JPT1, PCOLCE2, ACTR1A, NID1, RNASE4, RNPS1, SAE1, PPIB, HNRNPA3, H1-0, CCT3, MGAT1, AXL, CD44, SHISA5, TCP1, P3H1, CORO1C, HDGF, DYNC1I2, CDC42, HNRNPD, TPD52, TMA7, EIF3F, CAP1, GANAB, CBX3, EEF1A2, PRPF4, LOXL2, RPS16, CD59, RPL27, PLS1, H4C1, RPL12, EIF3B, FLNA, PTPRS, LAMB2, HSPA5, CYRIB, HSPE1, NPNT, MTHFD1, COL6A2, BASP1, RCN1, MGAT2, PSMD14, PIN1, TALDO1, XRN2, TPM4, NAA15, HSPG2, VEGFA, NUCB2, GM2A, PSMD6, H2BC26, PSMD7, AKR1A1, HNRNPH3, HNRNPA2B1, GSPT1, MICA, CACHD1, DCPS, AKAP12, PTPA, NUDC, SRSF5, NSFL1C, NPEPPS, EEF1D, NIBAN2, RBM3, LRRN4, TXNL1, ACLY, ARPC4, MAN1A1, CRKL, MYL6, DNAJC9, PLS3, ADAM15, TPT1, TKT, STIP1, CTSZ, IGFBP2, TUBB3, CTPS1, ALDH9A1, ETF1, PSMC6, ADAM22, ITGA3, CYFIP1, TXNRD1, GLO1, CRIM1, FKBP10, RPS19, PLOD1, OTUB1, GLG1, PDIA3, RELN, CAND1, FAM3A, SLC39A10, B4GALT1, HNRNPU, FKBP4, PRSS22, ATF6B, PPP1CB, MAGOHB, PAM, GAS6, ALCAM, TWSG1, SUGT1, EIF3H, CLIC4, CAPG, DDX17, RPS3A, RANBP1, RAP1B, SF3B3, PSME3, QPCT, CHORDC1, LMNB1, PCNA, GOT1, SPP1, ELOB, TXNDC17, CMPK1, SEMA3A, COL18A1, OS9, SNRPA, DSTN, LSR, SSRP1, TMSB4X, XYLT2, PSMD12, COPS8, PPP1CA, RANGAP1, PSMC2, FBLN1, SEPTIN10, ANTXR1, PPIA, CADM4, A4GALT, YBX1, SRSF1, PRPS1, DBNL, MSN, LTBP3, MICB, RPS28, RPL23A, GSS, CORO1B, ADAM9, MYG1, ALDH1A3, IGFBP4, PGAM1, RHOC, NUCB1, PTGES3, DSC2, LSM5, DLG1, AREG, ITM2B, GLOD4, GSTO1, PSAT1, YWHAQ, COPZ1, LMAN2, OSMR, PPP5C, BCAM, H1-4, G3BP2, PTPRU, EIF3I, MYH9, AASDHPPT, ADAM17, PCBP1, CRK, SKP1, STRAP, KARS1, CNN3, RBBP4, PGM2, UBE2L3, PAFAH1B3, PRDX2, GMFB, WSCD1, BMP1, PSMD5, ARCN1, NHERF1, CCT4, PRCP, SECTM1, B2M, TIMP2, TUBB4B, FAT1, LAMC1, ADSL, ARHGDIA, FARSA, EFTUD2, PCBP2, GDF15, FASN, LFNG, NUTF2, NONO, SEPTIN7, RPS4X, SRSF3, IL6ST, SUMF2, ACAA2, LRP11, SERBP1, PA2G4, HNRNPF, CLU, U2AF2, HNRNPM, DKK3, MAN2A1, RARS1, MTAP, SNRNP70, DCBLD2, SUMO1, ACTR2, NQO1, MAN1B1, CACYBP, VPS26A, PLEC, DBN1, SPRING1, MDH2, SNRPD2, SARNP, SEC24C, RPL4, EFNA1, COTL1, EIF3J, KIAA0319L, AARS1, PSMD2, DCTPP1, DDX5, TFPI, GDI2, PHGDH, MAPRE1, RPS12, DDX39B, SHPK, CHST3, CNBP, RPS20, TXN, GALNT2, ILF2, RPS2, SEZ6L2, RBBP7, TBCB, EFNB1, PPIL1, TUBA4A, AK2, GNPTG, MDH1, CBR1, FUBP1, NASP, PRDX6, PFDN2, ECHS1, RAB6A, CSRP1, PSME1, MYDGF, LMAN1, RAN, ADISSP, HNRNPL, COL12A1, GART, PPIC, RPS8, IQGAP1, NPC2, CNN2, PFDN5, PTK7, TNPO1, SEMA6C, GALNT10, ISYNA1, RAB7A, LGMN, PFDN1, VCP, SUPT16H, LIF, PRMT1, LUC7L2, NEDD8, FABP5, CAST, PSG9, CD9, COPS2, COPS4, B4GALNT1, DHX15, RPS18, EIF3A, SDF4, TUBB6, CA2, MAMDC2, NEO1, TARS1, RUVBL2, MBTPS1, FSCN1, ATP6V1A, CANT1, RPS11, AP2B1, SNX12, MEGF8, CLTC, AKR1B1, DUT, SEPTIN11, CCT5, EXT2, COL6A1, NECTIN2, PADI2, ADSS2, TLN1, CAPZA1, PCMT1, HSPA13, CD109, CTSA, NOLC1, KPNA2, GALNT14, ILF3, LAMC2, MIF, ADH5, STC1, PPME1, CDCP1, CCT7, GRB2, TGFBI, YWHAZ, KIRREL1, CAD, PTMS, HINT1, UGP2, APLP1, SRSF7, TNC, TMED4, MAT2A, PSMA3, CHMP4B, NME2, S100A11, HK1, EXT1, PRDX1, PAICS, RGMB, FAM3C, NANS, COLGALT1, PABPC1, SCRN1, SF1, H2AX, TWF2, UBA1, LTBP2, TUBA1C, NPTX1, PGM1, SH3BGRL3, HYOU1, YWHAB, PDCD6IP, SRSF2, USP5, CXCL8, SNRPD3, MACF1, B3GNT2, VCL, IL18, OGA, KHSRP, CFL2, STXBP1, ANP32B, API5, DDB1, SFPQ, SMARCC2, PPT1, EEF1B2, BOLA2, TMPO, HMGB2, H1-5, TPR, RNH1, HNRNPK, TUBB8, DSG2, LASP1, CHST14, AHNAK, SERPINH1, TAGLN2, HNRNPUL2, PSMC5, TNFAIP6, SERPINB6, FKBP3, HNRNPAB, ACO1, NOTCH2, KTN1, FDPS, SEMA4D, FJX1, CSE1L, CPE, TRA2A, BCCIP, ANXA3, HSPA8, REXO2, DSC3, RPL7A, MTPN, PAIP1, PAK2, SRPX, EPB41L2, CDH2, UGGT1, DUSP3, PDGFC, IFI30, ERH, GNB1, MANF, DDAH2, ESYT1, PSPH, LGALS3BP, SRSF6, CNPY2, EEF1G, RPA3, FURIN, C1QBP, HMGN1, TMEM132A, TGM2, AIMP1, CANX, NUMA1, DYNLRB1, ICAM1, OAF, ABHD14B, CTSC, VARS1, CFL1, EHD1, PKM, YWHAE, CCDC124, SGTA, ABRACL, GALNS, PSMD9, UAP1, CDC37, HNRNPUL1, PTPN11, CALR, RPA1, IPO7, NAP1L4, SRI, RPS7, PRDX5, AHCY, DDR1, RPS21, COPG1, PSMC4, DPP3, SMS, PITPNA, BTF3, CNDP2, KHDRBS1, HSP90B1, ANP32A, RPL10A, MCAM, TTN, PEBP1, ATIC, CLUH, MAP4, USP14, CAPZB, PDIA6, FZD6, PARK7, GPC1, PFKP, MGAT5, COPB1, TXNDC5, DAG1, LMNB2, ACAT2, SORT1, EIF6, VAT1, UBE2N, XRCC5, GFUS, RACK1, OLA1, HAVCR1, TRIM28, MINPP1, PDIA4, PTPRK, PLAUR, ERP29, PHPT1, DARS1, CD81, DYNC1H1, SHMT2, UXS1, QSOX2, PPA1, PAFAH1B1, SNRPE, EIF4A1, PSMA1, TKFC, IST1, MYH10, APLP2, MDK, HNRNPH1, NUCLEOLIN, PGD, DCTN2, RBM8A, L1CAM, CTTN, SEPTIN9, WARS1, SUB1, FXYD2, MAP1B, PRKAR2A, RPS3, CHMP1A, THOP1, C1GALT1C1, BSG, YWHAH, ELOC, DLK2, SCFD1, ERAP1, PSPC1, MATR3, MANEAL, CPD, CCT6A, APEX1, APEH, MRC2, CSDE1, ACTN1, IMPA1, LRP1, PUF60, EXTL2, ZYX, NUDT5, TRA2B, SPTAN1, NAP1L1, SEMA3C, CLSTN3, CHID1, PSME2, ATP6AP1, EIF3L, XRCC6, PDLIM5, DHX9, RUVBL1, JAG1, GGH, METRNL, NBL1, VASP, PSMD1, TFPI2, RPL5, TWF1, VPS35, PSMD13, EZR, ACTB, G3BP1, H2BC14, EFEMP1, IGF2R, POMGNT1, ALYREF, PPP1R7, SLC38A10, KIF5B, C1QL4, VTA1, SIL1, RPS5, PSMC1, ICAM5, EIF3E, DNAJA2, PPP2R1A, NAMPT, TPP1, PRKCSH, PRDX3, TRAP1, ASNS, BUB3, RSU1, PITPNB, SUMO2, EFNA5, HSPA9, CRYZ, MGAT4B, SPTBN1, GRN, PSMF1, GAL3ST1, DPYSL2, EIF4B, YWHAG, GOLM1, HSPA4
Column: mmc3.xlsx-Venn-C_vs_200

Genes (629): MGAT2, GSPT1, TMEM132A, PADI2, PFDN5, VEGFA, TFPI2, AK2, PVR, GLOD4, FABP5, RHOC, TAGLN2, HSPA5, EIF6, SERPINH1, MTPN, DDR1, SERBP1, THOP1, PSMC5, CSRP1, SMS, DHX9, EZR, PTBP1, HINT1, MAN1A1, MCAM, FKBP10, EIF3A, RPS28, TPD52, FKBP1A, RAB7A, GAL3ST1, MAP4, PCBP2, MDH2, UGGT1, UBA1, PRDX3, RAB5C, KTN1, SPRING1, SEMA6C, ERH, CDC42, CCT8, RPS16, PAICS, SEMA4B, CADM4, UBE2L3, DKK3, MIF, IGF2R, LTBP3, PTMS, CD81, LIF, TUBB3, FUBP1, CNBP, RPA1, CDC37, B4GALT1, PCOLCE2, NPTX1, HK1, SLC39A10, ACO1, CCT4, HSPH1, ACAA2, GNB1, ARCN1, ICAM1, VAT1, CYRIB, QPCT, DSTN, COL12A1, TWSG1, JAG1, CFL2, CANX, MANEAL, SHISA5, NONO, DCBLD2, PPME1, ASNS, CANT1, PGM1, TXNDC17, MYL6, CRIM1, FXYD2, FLNA, VCL, GSS, HSPA9, RNH1, TFPI, MICA, ADAM15, COL6A1, CAND1, CD9, ATP6V1A, TPM4, OTUB1, TALDO1, SEMA4D, ANP32A, GALNT10, G3BP1, PSG9, SAE1, TXN, RBBP4, GOLM1, PPP1CA, STRAP, STIP1, ACTB, RANBP1, SRSF3, DLG1, HNRNPH3, EEF1D, HNRNPA2B1, RPS11, EEF1B2, G6PD, GGH, ATP6AP1, H2BC26, RPS3, PSMF1, COL6A2, CFL1, CMPK1, UBE2N, RBM8A, BTD, AARS1, MAMDC2, NQO1, NRG1, GPC1, XRCC6, TBCB, MRC2, FKBP3, XRCC5, AKR1A1, SFN, AP2B1, RPS21, COLGALT1, PPIC, RPS3A, AKR1B1, B4GALNT1, FKBP4, NAP1L1, RPL5, EXTL2, RPL23A, LTBP4, EFNB1, APLP1, PLS3, CNDP2, SECTM1, LMNB1, PRKCSH, EIF4A1, CHID1, SRPX, HYOU1, ACTR2, PLOD1, ECE1, LAMB2, GDI2, SUMO1, BCAM, H1-4, ADGRG6, SEPTIN11, DSG2, ECHS1, TIMP2, RCC2, EXT1, OLA1, PGM2, VASP, MGAT1, RNPEP, ILF3, CAP1, KIRREL1, IQGAP1, TKT, HSP90B1, TWF1, SNRPD3, LTBP2, PSG4, B2M, PCBP1, BMP1, FARSA, CNPY2, SUB1, PPT1, SEMA3C, PPP5C, CORO1C, UBA2, LMAN2, AHNAK, OSMR, EIF3I, PAM, ATP6V1B2, PAFAH1B3, MTHFD1, IFI30, TARS1, EFNA5, VCAN, ADAM22, GDF15, EEF1G, TCP1, SHPK, PTGES3, CCT6A, DCTN2, RAN, YWHAE, TNFAIP6, NOLC1, GM2A, BASP1, SSRP1, RPS12, TUBA1C, PCSK1N, ALCAM, PSAT1, IST1, HAVCR1, XYLT2, CLTC, FBLN1, IGFBP7, PGAM1, MINPP1, AHCY, NUCB1, DDX5, SND1, RANGAP1, PHPT1, SDF4, TNFRSF12A, RARS1, RCN1, NPEPPS, STMN1, ATF6B, DAG1, NID1, CTSC, HSPG2, CCT7, LAP3, MGAT5, H1-2, SUPT16H, FAM3A, HNRNPUL2, GART, CAPG, GALNS, MDH1, MGAT4B, XPNPEP1, DPP3, GDI1, KARS1, CD109, PITPNA, HMGA1, BSG, H2BC14, LGALS3BP, XRN2, PDIA6, PEBP1, DUSP3, LRRC59, NASP, HSPA4, PIN1, CNN3, CSE1L, HNRNPK, TRIM28, MSN, PTPA, GSTO1, LGMN, RPS5, MAN1B1, ESD, HNRNPU, PSME1, PRSS22, HNRNPH1, H4C1, LAMC1, SPTBN1, NSFL1C, CD59, TUBA1A, PSME3, EXT2, RPL12, P3H1, DUT, LRRN4, ANP32B, PPP1CB, TPI1, MYDGF, MACF1, OAF, UAP1, BOLA2, COTL1, GNPTG, S100A11, LMNB2, ISYNA1, FSCN1, FDPS, HDGF, APLP2, PPP2R1A, PRMT1, TMSB4X, ADAM9, PRDX5, PUF60, PAFAH1B1, LSR, EIF3E, FASN, TLN1, GRN, EFEMP1, CTTN, VCP, PCNA, CNN2, ACAT2, HNRNPAB, GRB2, PTPRF, CBX3, TINAGL1, PTK7, PDCD6IP, ERP44, C1QBP, NEO1, MYH10, PTPRK, PLEC, RAP1B, NUCLEOLIN, TPT1, PPA1, SKP1, A4GALT, SIL1, ANTXR1, GANAB, SRSF6, ATIC, ILF2, ACTR1A, DSC3, DYNLRB1, GALNT2, LAMC2, CCT3, HSPA8, SDC4, DDB1, SNRPD2, ACLY, JPT1, SEPTIN9, FAM3C, TGM2, NUDC, METRNL, HNRNPF, LASP1, HMGB2, HNRNPD, IGFBP4, ACTN1, NPC2, TRA2B, DYNC1I2, TNC, PRCP, EEF1A2, MATR3, CAPZA2, CACYBP, COPS8, ESYT1, PDGFC, UBE2V1, C1GALT1C1, H2AX, EFTUD2, RPS19, C1QL4, ROBO1, PGD, USP5, PSMC2, RELN, ITGA3, GMFB, CDH2, ALDH9A1, TWF2, RUVBL2, COPZ1, SEZ6L2, KIF5B, SEMA3A, HNRNPA3, ETF1, ERP29, CALR, RSU1, CHORDC1, QSOX2, PPIA, SEC23A, CTPS1, CHMP1A, DDX39B, UXS1, CTSA, CLSTN3, HSPA13, MAPRE1, PKM, AKAP12, CAPZA1, NOTCH2, CPA4, AREG, HSPE1, API5, RPS7, PA2G4, L1CAM, CORO1B, DPYSL2, PSMD5, COL18A1, LOXL2, SPTAN1, CCDC124, SHMT2, CAST, PRDX1, DSC2, ADAM17, NUTF2, ARPC4, GLG1, ALYREF, ABHD14B, HNRNPL, CHST3, TUBA4A, SH3BGRL3, GALNT14, PDLIM5, COPS2, ACTR3, TXNDC5, UGP2, SORT1, VPS35, NBL1, RUVBL1, TNPO1, NIBAN2, PSMD7, PSMD1, PCMT1, PSMC3, EFNA1, CRK, GLO1, SF3B2, ANXA7, RDX, ABRACL, HMGN1, PTPRU, MYH9, SNRNP70, ELOC, COPG1, PPIB, SEPTIN7, PROCR, PRDX2, SMARCC2, PABPC1, YWHAG, MAT2A, SF3B3, LUC7L2, LFNG, SERPINB6, CD44, YWHAH, PARK7, OS9, NME2, RPL10A, AXL, SFPQ, DLK2, EIF3B, USP14, CDCP1, B3GNT2, FAT1, PDIA4, SPP1, SRSF7, DDX17, CCT5, CLU, PSMC4, KIAA0319L, YBX1, PSMD2, ARHGDIA, TXNRD1, ADSS2, CAPZB, MTAP, CPE, TMPO, PTPRS, GAS6, EEF2, ERAP1, U2AF2, MEGF8, PFKP, H1-0, KHSRP, TUBB4B, DYNC1H1, CTSZ, SRSF2, KPNA2, UBXN4, MAN2A1, RACK1, APEH, YWHAB, NECTIN2, MBTPS1, PFDN2, IGFBP6, TGFBI, PPIL1, MDK, SUMO2, NUCB2, EIF4B, CHST14, YWHAQ, PDIA3, GALNT7, RNASE4, IMPA1, NEDD8, CCT2, APEX1, IGFBP2, YWHAZ, PLAUR, NPNT, PRDX6, PYGB, HNRNPUL1, CXCL8, POMGNT1, SRSF1, PITPNB, HSPD1, CLIC4, KPNB1, H1-5, SLC38A10
Column: mmc3.xlsx-Venn-Common_elements_in_C_vs_50_C_vs_100_C_vs_200

Genes (335): PDGFC, PPP1R7, VEGFA, AKR1A1, FKBP1A, ILF2, S100A16, OXCT1, B2M, TRA2A, PLIN3, PLOD3, DAZAP1, VCL, CBR1, RRAS2, ATIC, PSMB6, LMNA, TUBA1B, PGK1, GDF15, LAMC1, ACTN1, SEPTIN7, PYGB, SEMA3A, TPT1, DBN1, HSPE1, PROS1, SNRPD2, TNC, ATP6AP1, CLTC, GART, PPIL1, PDIA3, TPI1, CUTA, KTN1, PTPA, HSPA8, ANXA1, CTSV, HSP90AA1, GALNT2, PSPH, EIF5, XRN2, PRDX6, ERH, RPL5, RPL18, ASNS, DCTN1, PPME1, CAND1, ALDH1A3, PPIC, APOA1, P4HB, ATP6V1B2, LRRN4, ETHE1, TXNDC17, CCN1, ARHGDIA, TUBB4B, HNRNPH1, PRKCSH, SECTM1, UBE2I, SNX3, MANF, TALDO1, FLNA, PCNA, RPS2, NIBAN2, LAMP1, LDHB, NLN, TINAGL1, RPS8, UCHL3, EEF1G, CDV3, SLC3A2, CPE, COLGALT1, KPNA2, DCTN2, VPS35, LDHA, PRDX3, CLIC4, SHMT2, DDX39B, IQGAP1, ACTN4, ITGA3, GLRX3, STMN1, GAPDH, TUBA1A, DSC2, FBLN1, TAGLN2, PFAS, GMPS, GFPT1, ISYNA1, DDX17, GSN, PRSS22, HTRA1, COL18A1, EPRS1, PSMC3, YARS1, ALYREF, NPM1, PTPRF, ADH5, H2BC14, ME2, CCT5, MTHFD1, SF3A1, SKP1, NSFL1C, HNRNPF, AIFM1, PTK7, ANP32B, TPM3, NUTF2, HSPA5, CLSTN3, UBA1, PDLIM1, RPL22, PSME1, CTSZ, TIMP2, EIF3J, PRDX5, RPS3A, TRIM28, PPP1CA, RPL19, PAICS, XRCC6, XPO1, PEBP1, RBP4, DPP3, MIF, MAN2A1, L1CAM, RPSA, CAPZA2, RPL24, COL4A2, ECH1, SFN, PSMD4, EEF1D, ACTB, DKK3, SLC38A10, RCC1, ACP1, MCM3, EEF2, AKAP12, PVR, RPL7A, UFC1, IGFBP7, AHCY, NUDC, CAPZA1, PLOD1, LMNB2, COL4A1, TLN1, DCPS, APP, DPYSL2, RPS23, GNB1, RBBP4, TXNDC5, AXL, POMGNT1, PACSIN2, TXNRD1, RPL7, IGFBP6, PSG4, FASN, KARS1, G6PD, TPP2, ITGB1, IDH1, TGM2, MCM6, RPL27, BLVRA, IMPA1, CNDP2, KRT18, THBS1, ATP5F1B, PFDN2, RNASE4, COPS6, RPS21, SDC4, RPL4, PPA1, RPL27A, PLEC, PAM, DDB1, RPS27, CRYZ, SRSF7, MCAM, SRI, RELN, GLG1, RPS19, SNRPD3, LAMA5, RPL18A, EHD1, PGM1, PTPRS, GRN, ACAA2, VAT1, UBQLN1, LSR, RPS11, ACLY, CS, ACO2, PFN1, PGD, JAG1, CCT6A, TUBB3, GLO1, RPL30, CLUH, GNS, TIMP1, NID1, TMSB4X, CBS, CLSTN1, MAN1A1, RPL31, GPI, HNRNPC, RPL14, PPIA, ACAT2, MCM2, NUCLEOLIN, XRCC5, VIM, CST3, AP2B1, CIAO1, MAGOHB, TWSG1, GDI2, EIF3F, RPL23A, ETF1, FLNB, PTPRK, FKBP3, RPS6, EIF3D, HNRNPR, AARS1, PLAU, VCP, GNPDA1, QSOX1, SET, RPL35A, ILF3, HSPD1, RPL6, THRAP3, PRDX1, SDF4, HSPA9, NPEPPS, YWHAG, EXTL2, RBM8A, CRIM1, WDR1, MGAT4B, RPL13, H1-5, MATN2, DDX1, GANAB, GPC1, NAP1L1, MDK, ATP5F1A, MDH2, HSPA4, DSC3, RPS20, LDLR, PLS3, BPNT1, SSB, RPL3, NASP, RPL10, HEXB, RPL8, PSMA3
Column: mmc4.xlsx-Heat_map_Lis_1h30_n2-T_Gene_names; mmc4.xlsx-Heat_map_Lis_1h30_n2-T_Gene_names_1

Genes (57): TNC, PGM1, TLN1, HSPD1, GNB1, HNRNPF, TUBB4B, TUBA1A, APOA1, ASNS, DDX17, GSN, CLUH, EIF3D, MCM3, SLC3A2, TUBB3, DAZAP1, XRCC5, AARS1, NUCLEOLIN, TPT1, DBN1, NIBAN2, ALDH1A3, RBP4, NUDC, IQGAP1, KPNA2, RNASE4, PLS3, FKBP3, FASN, ADH5, ANXA1, SSB, EIF3F, NAP1L1, PFDN2, PRDX6, MCM2, SLC38A10, ANP32B, PLAU, MDK, ILF3, TGM2, PRDX1, SRI, IGFBP6, SF3A1, ISYNA1, GRN, MCM6, VEGFA, PACSIN2, CDV3
Column: mmc4.xlsx-Cluster_Lis_1h30-Unnamed_2

Genes (283): RBBP4, WDR1, GDF15, PDIA3, LRRN4, CBS, AHCY, NASP, DSC3, RPS23, TNC, DKK3, SFN, RPL18A, XPO1, HNRNPC, GALNT2, TXNRD1, CTSZ, RPL19, NID1, SNX3, RPL8, PRSS22, NSFL1C, RPL5, ATP5F1B, PEBP1, LAMC1, HEXB, TALDO1, BLVRA, TMSB4X, DPYSL2, HSPA9, COLGALT1, AIFM1, PPP1CA, UBQLN1, CIAO1, TPI1, RPL6, IMPA1, RPS27, FBLN1, EIF3J, ATP6AP1, CRYZ, SHMT2, PPME1, PRDX3, ME2, PPIA, MTHFD1, PSMC3, PTPRS, P4HB, ALYREF, RRAS2, EEF2, NPM1, SECTM1, GDI2, ERH, TLN1, PPA1, RELN, ACAA2, MCAM, LMNA, MDH2, GNS, MAGOHB, CAPZA2, GMPS, POMGNT1, LAMP1, TIMP1, RBM8A, GLO1, ATP5F1A, RPL27, TXNDC5, CCN1, OXCT1, THRAP3, GNPDA1, JAG1, LSR, UBE2I, PDLIM1, S100A16, PRDX5, NPEPPS, RPS2, ACP1, G6PD, CS, STMN1, BPNT1, CLSTN3, PSMB6, TPM3, ACTB, RPL14, RPL3, SEPTIN7, CBR1, PPIL1, ACO2, EEF1G, DDX1, GAPDH, CRIM1, HSPE1, SNRPD3, CPE, TRIM28, AXL, QSOX1, YARS1, IQGAP1, ARHGDIA, TWSG1, VCL, CAPZA1, IDH1, MIF, RPL35A, ATIC, PSPH, MDK, ATP6V1B2, MANF, PSG4, ECH1, GFPT1, HSPA4, GANAB, PPIC, PSME1, GLRX3, ACAT2, DSC2, YWHAG, GPI, COL18A1, LDHB, PCNA, H1-5, PYGB, HNRNPR, PROS1, COPS6, RPL18, RPL10, PGK1, FLNA, PFAS, XRCC6, CNDP2, MATN2, EIF5, RPS11, VPS35, DPP3, TUBA1B, VAT1, PLOD3, GART, H2BC14, GLG1, PTPRF, RPL24, FKBP1A, UCHL3, PTPA, L1CAM, CLSTN1, ETF1, NLN, RPS3A, CLIC4, DDX39B, PGD, RPL23A, KRT18, PDGFC, RPSA, PRDX6, CAND1, SNRPD2, UFC1, AP2B1, CST3, TPP2, PAICS, DCTN2, HSPA5, LDLR, TAGLN2, COL4A1, RPL7, HNRNPH1, COL4A2, THBS1, GPC1, PLIN3, ACLY, RCC1, RPL7A, PTPRK, RPL4, RPS21, APP, CTSV, CUTA, NUTF2, PAM, B2M, SRSF7, RPL13, VIM, MGAT4B, FLNB, PPP1R7, RPL31, PLOD1, LAMA5, CCT6A, XRN2, DDB1, RPS20, PSMA3, AKR1A1, AKAP12, LMNB2, ETHE1, PRKCSH, PVR, PTK7, HTRA1, HSPA8, DCTN1, SKP1, HSP90AA1, TXNDC17, MAN2A1, RPL30, PLEC, KTN1, SDC4, CCT5, SEMA3A, ITGA3, DCPS, ACTN1, RPL27A, ITGB1, EHD1, IGFBP7, UBA1, SDF4, RPS6, TINAGL1, VCP, EEF1D, RPS8, LDHA, RPL22, KARS1, CLTC, PSMD4, PFN1, EPRS1, ILF2, ACTN4, TRA2A, TIMP2, SET, MAN1A1, EXTL2, RPS19
Column: mmc4.xlsx-Cluster_Lis_1h30-Unnamed_5

Paper: PMC12005352 (part 3 of 7)
